Gene lists read by software from the paper's tables and supplementary files (Rummagene). Names were converted to human gene symbols, whatever the organism studied; row order is not kept.

Genes (10): CREB1 CD274 ACTB DRD5 AKT1 DRD4 ACOD1 DRD1 DRD3 DRD2
Column: sciadv.adr2226_sm.pdf-4-Antibodies

Paper: PMC12047438
